Source: Rummagene, which extracts columns of genes from supplementary tables. Genes are given as human symbols even where the study used another organism, and not in the table's order.

Genes (81): ARRDC4, ASTE1, ATF7IP2, ATMIN, BEX1, CA9, CADM1, CARMIL1, CCND2, CD24, CD274, CLDN1, CLHC1, COL5A2, CORO2A, CPPED1, CRLF2, CSRP2, DLL1, DMKN, ELAPOR2, EXPH5, F11R, F3, FBXO48, FRZB, GCSH, GPD2, H2AC6, HCLS1, ITGB3, JAG2, KRTAP2-3, KRTAP5-3, LAYN, LPAR3, LRP4, MAGEC1, MAGEC2, MARVELD2, ME2, MGP, MUC13, MYLK, NAP1L3, NEO1, NUPR1, OCLN, PAGE2, PAGE2B, PATJ, PCDHB6, PIAS2, PIK3CB, PLD5, PLPPR4, POGLUT3, POTEJ, PPP2R1B, PSTPIP2, RAP2B, RNF168, RNF43, SLC27A2, SMAD2, SPANXC, SPDYE3, SSX1, SSX2B, TARS3, TEC, TIMP3, TIRAP, TP63, UGT8, XDH, ZIC1, ZNF136, ZNF284, ZNF559, ZW10
Column: 13058_2019_1104_MOESM3_ESM.docx-0-Gene_name
Caption: a large number of mRNAs bearing at least one miR-1287-5p seed match in their **3**  Table S2. Downregulated mRNAs after miR-1287 overexpression in the cell line SUM159. This list shows 126 mRNAs that were at least 1.5-fold downregulated with a p-value of< 0.05. (DOCX 18 kb)

Paper: PMC6359814
